Paper: PMC10749203
Gene lists read by software from the paper's tables and supplementary files (Rummagene). Names were converted to human gene symbols, whatever the organism studied; row order is not kept.

Column: Table_1.xlsx-ST3-Supplementary_Table_S3_Tabulation_of_the_biochemical_features_of_54_targeted_agents
Caption: Click here for additional data file
Genes (16): AKT1, BRAF, BRCA2, CDK4, EGFR, EZH2, IDH1, KDR, KIT, MAP2K7, MDM2, MET, PDGFRA, PIK3CA, PTPN11, ROS1

Column: Table_1.xlsx-ST7-Supplementary_Table_S7_Prevalence_of_sequence_hotspot_alterations_from_GBM-TCGA; Table_1.xlsx-ST8-Supplementary_Table_S8_Frequency_of_sequence_hotspot_mutations_per_tumor_sample_in_GBM-TCGA; Table_1.xlsx-ST10-Supplementary_Table_S10_Prevalence_of_sequence_subclonal_mutations_in_the_GBM-_TCGA_dataset
Caption: Click here for additional data file
Genes (116): ABL1, AKT1, ALK, ARID1A, ARID1B, ASXL1, ATM, ATRX, AURKA, BAP1, BCL2, BLM, BRAF, BRCA1, BRCA2, BRIP1, BTK, CCNE1, CDK6, CDKN1B, CDKN2A, CDKN2B, CDKN2C, CIC, CREBBP, DAXX, DDB2, DDR2, DICER1, DNMT3A, EGFR, EP300, ERBB2, ERBB3, ERBB4, ERCC1, ERCC2, ERCC3, ERCC4, ESR1, EWSR1, EZH2, FANCA, FANCB, FANCD2, FANCF, FANCG, FANCI, FANCL, FANCM, FGFR1, FGFR2, FGFR3, FGFR4, FLT3, FLT4, GATA1, GATA2, GNAS, H3-3A, HNF1A, IDH1, IGF1R, IGF2R, IKZF1, JAK1, JAK2, JAK3, KDR, KIT, KRAS, MDM2, MDM4, MED12, MEN1, MET, MLH1, MSH6, MTOR, MUTYH, MYC, MYCN, NBN, NCOA3, NF1, NRAS, NTRK1, PALB2, PAX5, PBRM1, PDGFRA, PDGFRB, PHOX2B, PIK3CA, PIK3R1, PMS1, POLD1, POLE, POLH, PTEN, RAD51C, RAF1, RB1, RECQL4, RET, ROS1, RUNX1, SF3B1, SRC, STAG2, TOP1, TP53, TSC1, TSC2, WRN, WT1
